Paper: PMC2743559
Gene lists read by software from the paper's tables and supplementary files (Rummagene). Names were converted to human gene symbols, whatever the organism studied; row order is not kept.

Column: v1.xml-Table_2-Gene_Symbol
Genes (15): RREB1, APC, TNPO3, PTEN, DSTN, SMAD4, NOTCH1, NSD1, ANKRD11, TCF12, GPBP1, MECOM, FBXW7, BMPR1A, PPP1R12A
